Paper: PMC9590147
Gene lists read by software from the paper's tables and supplementary files (Rummagene). Names were converted to human gene symbols, whatever the organism studied; row order is not kept.

Column: 12920_2022_1369_MOESM2_ESM.xlsx-Sheet1-Table_S1_Genes_related_to_lipid_metabolism; 12920_2022_1369_MOESM2_ESM.xlsx-Sheet1-Unnamed_1
Caption: data of patients with colon cancer from the TCGA database (https://portal.gdc.cancer.gov/); a total of 4,**2**  Additional file 2: Table S1. Genes related to lipid metabolism
Genes (189): A4GALT, ABO, ACER1, ACER2, ACER3, ACHE, ADPRM, AGK, AGPAT1, AGPAT2, AGPAT3, AGPAT4, AGPS, AKR1A1, AKR1B1, ALDH1B1, ALDH2, ALDH3A2, ALDH7A1, ALDH9A1, ARSA, ASAH1, ASAH2, AWAT2, B3GALNT1, B3GALT1, B3GALT2, B3GALT4, B3GALT5, B3GNT2, B3GNT3, B3GNT4, B3GNT5, B4GALNT1, B4GALT1, B4GALT2, B4GALT3, B4GALT4, B4GALT6, B4GAT1, CDIPT, CDS1, CDS2, CEL, CERK, CHAT, CHKA, CHKB, CHPT1, CRLS1, DEGS1, DEGS2, DGAT1, DGAT2, DGKA, DGKB, DGKD, DGKE, DGKG, DGKH, DGKI, DGKQ, DGKZ, ENPP2, ENPP6, ENPP7, ETNK1, ETNK2, FUT1, FUT2, FUT3, FUT4, FUT5, FUT6, FUT7, FUT9, GAL3ST1, GALC, GBA1, GBGT1, GCNT2, GK, GK2, GLA, GLB1, GLYCTK, GNPAT, GPAM, GPAT2, GPAT3, GPAT4, GPD1, GPD1L, GPD2, HEXA, HEXB, JMJD7-PLA2G4B, KDSR, LCAT, LCLAT1, LIPC, LIPF, LIPG, LPCAT1, LPCAT2, LPCAT3, LPCAT4, LPGAT1, LPL, LYPLA1, LYPLA2, MBOAT1, MBOAT2, MBOAT7, MGLL, NAGA, NEU1, NEU2, NEU3, NEU4, PAFAH1B1, PAFAH1B2, PAFAH1B3, PAFAH2, PCYT1A, PCYT1B, PCYT2, PEMT, PGS1, PHOSPHO1, PISD, PLA2G10, PLA2G12A, PLA2G12B, PLA2G15, PLA2G1B, PLA2G2A, PLA2G2C, PLA2G2D, PLA2G2E, PLA2G2F, PLA2G3, PLA2G4A, PLA2G4B, PLA2G4E, PLA2G5, PLA2G6, PLA2G7, PLD1, PLD2, PLPP1, PLPP2, PLPP3, PNLIP, PNLIPRP1, PNLIPRP2, PNPLA3, PTDSS1, PTDSS2, SGMS1, SGMS2, SGPL1, SGPP1, SGPP2, SLC33A1, SMPD1, SMPD2, SMPD3, SMPD4, SPHK1, SPHK2, SPTLC1, SPTLC2, ST3GAL1, ST3GAL2, ST3GAL3, ST3GAL4, ST3GAL5, ST3GAL6, ST6GALNAC3, ST6GALNAC4, ST6GALNAC5, ST6GALNAC6, ST8SIA1, ST8SIA5, TAFAZZIN, TKFC, UGCG, UGT8
